Paper: PMC4303222
Source: Rummagene, which extracts columns of genes from supplementary tables. Genes are given as human symbols even where the study used another organism, and not in the table's order.

Column: mgg30002-0522-sd1.docx-0-Gene; mgg30002-0522-sd1.docx-1-Gene; mgg30002-0522-sd1.docx-2-Gene; mgg30002-0522-sd1.docx-3-Gene; mgg30002-0522-sd1.docx-6-Gene_Test; and 1 more
Caption: Table S1. A comparison of the mutation frequencies attributed to each Charcot–Marie–Tooth gene before and after the introduction of NGS.Table S2. Charcot–Marie–Tooth genetic variants scored as variants of unknown significance.Table S3. The positive rate for Charcot–Marie–Tooth disease gene mutations and nonsynonymous variants as determined by MLPA and Sanger DNA sequencing (n = 17,377).Table S4. The positive rate for Charcot–Marie–Tooth disease gene mutations and nonsynonymous variants as determined by MLPA and NGS (n = 503).Table S5. Previously unpublished pathogenic Charcot–Marie–Tooth mutations detected in this study (n = 87).Table S6. The top five (20.3%) recurring Charcot–Marie–Tooth mutations in this study.Table S7. A comparison of positive rates before and after the introduction of NGS
Genes (13): PMP22, NEFL, MPZ, SH3TC2, GJB1, RAB7A, LITAF, FIG4, EGR2, GDAP1, PRX, HSPB1, MFN2

Column: mgg30002-0522-sd1.docx-4-Gene
Genes (10): HSPB1, MFN2, SH3TC2, GDAP1, PMP22, MPZ, PRX, NEFL, FIG4, GJB1
